Paper: PMC10217887
Source: Rummagene, which extracts columns of genes from supplementary tables. Genes are given as human symbols even where the study used another organism, and not in the table's order.

Column: ijms-24-08491.nxml--Gene_Name
Caption: involved in fatty acid oxidation and lipid transport (Figure 8 and Figure 9, and **Table 3**)  Significantly acetylated lipid-metabolism-related proteins in hens with FLHSCPT1CPT2ACSL5ACSBG2ACADLACOX1MDH2SDHBIDH1IDH2ACO2MTTPFABP1APOB
Genes (13): APOB, CPT2, ACSBG2, ACSL5, MTTP, ACADL, ACO2, IDH1, SDHB, IDH2, FABP1, MDH2, ACOX1
